Paper: PMC7265562
Source: Rummagene, which extracts columns of genes from supplementary tables. Genes are given as human symbols even where the study used another organism, and not in the table's order.

Column: 41419_2020_2626_MOESM11_ESM.docx-0-Protein_ID
Caption: Next, we searched for miR-3**4**  Supplementary Table 4
Genes (225): TRMT44, ANKS1A, BCAS3, TOR3A, TMTC3, TSR3, SRBD1, CROT, DDX55, CRADD, PLOD3, ENDOG, PANX1, WLS, AASDHPPT, PPT2, METTL3, SEPSECS, PRC1, ANKRD52, PGPEP1, PDE4DIP, TMEM177, UBLCP1, INTS9, H3-5, APPL1, PIEZO1, CREG1, DENND6A, UPRT, AKAP10, PGAM2, CD14, PEX1, LACC1, MCRIP1, ABI3, ATOX1, PSMB9, BAG1, HIGD1A, EXTL2, CR1L, LCN2, H2AC25, MRPS33, BRD8, SLC11A2, RAB1A, TRMU, ASAP2, PCBD2, ARF3, SETD7, CORO1A, ZNF207, LAMC1, CST6, NUMA1, RPL39, PCDHGB7, KRAS, KRT16, KRT79, IRF5, MT-CO1, PTMS, MAP2K2, GOLT1B, CD44, KRT14, UBE2F, PRCC, CYLD, TUT4, SRD5A3, TNRC6A, DYM, ANXA7, KRT78, CNOT11, PIK3CB, STX16, MYC, ACTR5, MAP4, CYB5B, UXT, RRBP1, FTO, ITPR2, TAF12, RTRAF, RAPGEF4, KRT10, MOSPD2, ARID3A, EIF4G2, UNC93B1, DDRGK1, FUBP3, BOP1, KIAA1210, STK32C, LTV1, SLC9D1, UBE2I, MINDY3, EBP, RLIM, GBA2, CNOT8, MIF, UBR1, FOXK1, ITPA, POLR1B, GDAP2, MFF, NCLN, MAGOHB, TSC22D2, KRT73, ADH7, IST1, KCNAB2, CACNA1I, ATP11C, UBXN6, SSUH2, HMGB2, NUP62, MCUR1, CASP9, NDUFAF1, LEMD2, CRELD1, TAF6L, TSC1, MAPKAP1, CNOT10, ATP6V0D2, ARF5, SLC38A2, ITIH3, DBR1, MFN1, FLRT2, DHRS13, RPLP2, NME1, UBE2Z, TRMT6, RDH14, LHPP, TMX4, EEF1D, PAM16, POGLUT3, MED6, DDT, FTH1, KRT1, BMP2K, IMPACT, TRIP10, KCTD5, KDELR2, FAM20B, CERS6, LRWD1, MTIF2, HNRNPDL, MTX2, CETN2, SMG9, AAGAB, TULP3, APBB1IP, SCCPDH, TAF15, RCOR1, MAN2B1, CCDC12, DPH6, SYNE2, FYCO1, CFL2, N4BP1, ZCCHC8, HHIPL2, ERLIN1, CCS, PRKCI, TMEM132D, H2AC21, MRPL30, FNDC3A, RNF31, SPCS1, PLIN2, MKLN1, NUDCD3, ABCF1, FBXW11, EPM2AIP1, NUP35, CDR2L, L2HGDH, IRF2BP1, INO80, ORMDL1, RHOC, POLR2K, DVL2, PDXK, PIGB, FADD, TRIM56, PLXNA1, WDR77, BCLAF1, IRF3, SYNE1
